Gene lists read by software from the paper's tables and supplementary files (Rummagene). Names were converted to human gene symbols, whatever the organism studied; row order is not kept.

Genes (10): MRPL13, C2CD2, KRT15, PGK1, RBP4, ACSS2, PIGR, SORBS1, CXCL9, NR3C2
Column: pharmaceuticals-17-01636.nxml-Table_1-ID

Paper: PMC11676932
